Paper: PMC12315878 (part 3 of 13)
Source: Rummagene, which extracts columns of genes from supplementary tables. Genes are given as human symbols even where the study used another organism, and not in the table's order.

Column: Supplemental_Table_S12.xlsx-Random_Subsets-Set_2
Genes (2276): FAM47E, GPRC5C, CALM3, LGALS9, PHYHIPL, ADAT1, CNPY2, LY6E, RYK, SYTL5, ARL3, DCST2, BFSP1, ISG20L2, OPRL1, ZNF555, INPP5J, ATP8A2, TTC21A, NETO2, GCLM, AMDHD2, ATXN1, CAST, ENTPD2, DDX54, SUPT7L, DCLK1, TMEM156, ZNF233, PLIN3, FZD3, ZNF334, SUMO2, ATG16L2, VOPP1, FOXK1, FBXO41, DGKI, CLTA, SEC22C, PGLS, WDR83, RANBP1, PANK1, MYO18A, PAN3, ACTL6B, FBP1, PHIP, P4HA3, SACS, SLC23A2, PDGFC, RGS4, TAGAP, STARD5, ZNRF1, FAM89B, ABCG8, RYR3, UGGT1, CLIP1, EPHB1, MCHR2, KLHL35, GPRASP1, ZNRF3, ZNF677, SPRY2, RNF222, NUP85, LRRC8A, PSEN2, PIGC, ABCC10, DSG2, SVOPL, SS18L2, MYL12B, MLLT11, SYT16, PIGM, PLIN4, RHEBL1, VCL, EEF2, ITGA11, MYL6B, RAB33A, KRT5, DBNDD2, HAAO, ZNF346, HSPBP1, ARHGEF1, MSL1, NCEH1, RNF14, ADAM28, DEPDC5, PCSK6, PCDHB13, CD4, MNT, POMGNT1, ANKRD24, HNRNPH2, RSBN1, PCGF6, FGD5, MKLN1, BGLAP, IQCK, EMB, AMH, TRMT11, GNG4, ATP11C, QPCTL, HMGA1, LYL1, DIO2, NFE2L2, TM9SF1, CIDEB, UBE2G1, ELMOD3, KLHL8, CCDC120, UBE2B, SNRNP25, ESR1, AKR7A3, INPP5D, PHRF1, RND3, PEX19, FZD10, RRH, WNT10B, RFX3, ASB8, SLC37A1, INPP5E, KLHL32, PCMTD1, S1PR5, ACAP1, CHST15, DEDD2, BDP1, ST18, MLC1, PRRX1, CKB, FAM107A, CCNY, CCDC12, CHRM5, QSER1, AGPAT3, DNAJC22, KCTD1, MSI1, RBFOX2, SLC4A8, LZTS2, RAP2B, DPF1, IFT74, NPAS3, PCF11, ITPKB, UCK1, DAZAP1, TMCO1, GPATCH4, GJB6, POPDC2, ITGA2B, PFDN4, SPOCK3, MST1R, ABTB3, CD46, NOS1, PIGP, RASSF1, TMEM170B, ZNF589, CACNA1S, SERPIND1, GOSR1, PPFIA1, ATP1A3, RECQL5, ACAP3, TOR2A, MZT2B, DPH1, ANAPC16, RRP1, OGFR, CDH2, SORCS2, SLC24A3, DOCK11, COL25A1, CD244, FHL3, TYW1, NEK2, LAMB3, CSRP1, IL6R, ARRDC3, NXNL2, SLC6A15, ADSL, NOTCH1, PPP2R2A, RTN4RL2, CRTC1, LYN, MALT1, RFC3, CYS1, CES5A, PCYOX1, ZNF75A, FXYD2, SLC38A6, PCGF2, POLR1E, ZNF664, MAPRE2, ENDOU, ZBTB8A, NEK9, PBX3, FAM32A, GAB2, GPCPD1, CTSK, SSH2, CCDC15, IL17RC, PRPF6, RIMKLB, IL34, KCNA1, CDKN1B, DECR2, CDC42BPB, USP5, HIP1, COPS3, VPS8, FNBP1L, HUNK, SNCB, TPPP, FHOD1, RHOBTB1, MEAF6, KIF3C, WDR19, SNAP91, NEFH, CPNE9, TSC1, KCNK5, PEPD, PLEKHG2, SPDEF, RTF1, NDRG4, CEP57L1, DPY19L1, LCA5L, ERAP1, AP3D1, PCDHGA3, SUV39H2, DGKB, EML2, DMKN, FOXJ2, LHFPL4, CCDC107, MAGI1, MOCS3, IRF8, MYO15B, B4GALNT4, HMGB1, PCIF1, GGCT, NEURL2, JSRP1, SDCBP, S100A1, HAUS4, DPF2, PRKAR1B, SUSD4, SPMIP8, CD9, UPK1B, TAOK3, MAP3K1, CRIP2, BRI3BP, NOX4, CHST1, ATP13A3, EML4, HEATR3, TGFBRAP1, HERPUD2, DERL1, GADD45A, JPH3, PKIG, RNF185, CLUL1, TBC1D20, VEGFA, CLDN5, GDPD5, PLCL2, MICAL2, PITPNM1, PTCH1, MSX2, AP1G2, ARRDC2, SLC45A1, EFTUD2, PDIA6, TMED9, RPGRIP1, CALCOCO1, SLC31A2, USP15, TMEM39B, ATG9A, FAM3B, QRFPR, HNRNPL, NDRG1, PTPN22, ABHD6, WRNIP1, TEKT5, ZNF787, SDC4, MYO9A, RAB37, CIT, GRK6, PACS1, SAMHD1, TPRA1, CASKIN1, KLHL11, WNK1, CD47, FGF14, PM20D2, GOLGA6L9, FMNL3, KDELR3, CCDC57, TMEM86A, ELP2, ARV1, REP15, GARIN5A, AHR, PURG, RRP8, YWHAZ, RHCG, RAB9A, POLR3G, ABCC2, MCM7, GYS1, IRAK2, ADCYAP1, LFNG, ETV6, C2CD2L, TGDS, TUBGCP4, IFT54, DAZAP2, C1orf198, PLXNA1, CLIP2, KIF1C, SIK2, OSR1, EIF4B, F2R, FAM171A2, FILIP1, RPTOR, BHLHE22, GIPR, ASB15, C1orf87, MFSD1, REPS1, MAMDC4, AHSG, ZBP1, HSBP1, CDC42EP4, RAB3IL1, ZNF282, SLC11A1, NUMBL, CHLSN, SLC35F4, CLDN1, BMPR1A, SH3BP5, MAGEF1, PACS2, C2, SLCO1A2, FAM81A, REXO4, GJA9, PRKCQ, YPEL3, ARHGAP21, ESRRA, STAT6, RCN1, DYM, C21orf91, PGBD1, RAB11FIP2, SCCPDH, PPFIA3, NPTN, CREB3L1, RBM47, ALDH16A1, SPAG9, ZBTB41, LCP1, ELOVL3, PRR11, DUSP2, CD70, ZNF304, SPECC1, PTN, DDX1, CAMTA2, CHRDL1, ACOT12, IRGQ, KIF18B, RHBDL1, PWWP2A, IRAK1, MX2, PRUNE2, RAN, TPM4, FBXW7, FHAD1, GALE, NRN1, SORT1, LYST, CDKL3, CEP170, FPR3, OSGEP, SGTB, LRRC69, SHH, BUD31, EIF3L, NXN, ADCY1, TMTC1, FARP1, SLC26A2, HGF, CHD9, DAAM2, RYR2, FBXO44, MXRA7, RTBDN, GMIP, STK32C, LTBP2, ARL6IP5, NOS2, TMEM132B, ENPP5, PAK6, SLC7A11, SH3GL3, STK32A, ZNF611, TECPR2, CCDC88A, NAPB, RAC1, INTS10, MTA3, ZNF554, CHPF, CNGB1, CD276, LPAR2, SFN, RHBDD1, PPP2R1B, DDX10, CCDC74B, NSA2, DTNBP1, STON2, STAT2, IP6K1, WDR5, KALRN, AXIN1, BEND6, DAG1, GYPC, LIAT1, WFS1, GRM2, ALCAM, SAV1, SF3B1, TCF20, ELAVL2, GAS2L1, CPPED1, CCND2, CORO7, SDR9C7, SLC15A4, MANF, CLMB, ZNF385B, CHAC1, WNT2B, FAM153A, FARSB, THRAP3, USP51, FEZF2, EPHA6, HOOK1, ZNF382, KCTD7, BCL11A, CCDC159, RGL2, SERPINE1, ENHO, PPP2R5A, THAP3, SLC5A5, STYK1, HAUS3, RHBDD3, PES1, CLCN7, LSAMP, PITPNC1, LRRN2, ATP2B2, SLC45A4, RAB6A, SERTAD2, ADAMTS10, STK39, PSME4, TFE3, DDAH1, POLE3, GYG2, CRB1, GPC4, PMP22, TP53I13, GPATCH8, UIMC1, GABPA, GALNT3, MOSPD2, FXR2, RUVBL2, OR14I1, PNCK, PPP1R13B, STAU2, IL17RA, ZC3H6, PROM1, NHLRC2, ITGA9, SLC75A1, CTNNA2, DUSP26, PPARGC1B, TDO2, SYDE2, COL4A4, CA10, ZNF30, SIDT1, IKBKE, GANAB, PHF3, ELL, IPO13, NR1D2, LIG1, GRIN2B, PTGR1, PCGF5, ANKRD35, ASRGL1, GPSM2, ZSWIM3, ZDHHC22, PLSCR1, EIF1AD, MCRS1, SMS, GRB2, TMEM26, BAALC, LRP8, GARIN1A, TOP6BL, TUBG2, DOCK10, CSPG5, IKZF2, ARPC2, NSMCE4A, RNASE1, WNT7A, MPI, CYP4A11, FRMD3, FAM180B, SPTLC3, ADPRH, IFFO1, CUL9, SERPINE2, MOXD1, MANSC1, STAT5A, CRYGA, SLC38A10, DYNC1I2, GPR108, GTF2F1, GMPPA, NR0B1, ABCA5, CDH20, MPP4, GPR84, RELL2, TSEN15, NEUROD1, PSMD1, KCNJ3, MCM9, ARPC5, SPTBN5, ZNF506, GJC1, CMYA5, WDR17, ARG1, HDAC1, CABP1, PLEKHA5, TTC7A, BLOC1S2, VAMP2, HSD17B7, TXLNA, P4HA2, PAIP2B, ANXA9, AANAT, GNG13, GPR19, CACNA1F, ADAM33, WDR86, LARP1, CYFIP1, C14orf132, IGLON5, NRG2, BRCA1, CMTM7, USP6, ZNF365, RCCD1, CPM, RIMKLA, ATP2C1, KSR1, LYPD1, KCNMB4, QKI, ZNF652, ZNF513, SEC11A, MED29, RNF167, FLRT1, DDX51, NDST3, ATP1B2, NAA16, NUDT15, PIK3R1, PLAT, PPIB, UBE2S, EI24, ZNF765, STIM1, GSN, DPH3, GDI2, AXL, PHLDA1, CA14, DPYSL3, TRIM29, NPNT, RIN3, IFIT5, PDXP, QTGAL, RHOG, CBL, OSTM1, CD302, KCNJ2, KIF7, TBC1D24, HACE1, C11orf71, SPMIP2, TNIP1, ARFGEF2, RNF128, CHAF1B, DNAJB9, CAPN13, SEC22A, LIMA1, ITGB4, POLR1C, SHROOM1, MAP3K9, SURF6, PDGFRL, ANAPC1, ARRDC5, ATP8A1, TRMT6, SFSWAP, DPEP2, LSS, MAZ, TSPAN15, PCSK2, SMOX, JAM2, ORAI2, CIRBP, RBM8A, AGA, RCBTB2, VPS33B, SHPK, PPP2R3A, CBX5, RASAL2, ST3GAL5, HPSE2, NIPAL3, SLC1A3, TNPO2, REDIC1, IL1RAP, KLHDC8B, PFN2, SIAH1, CCT4, DDIT4, CELA2A, TARDBP, GBP7, RALY, TTC5, TRPM4, APLNR, PTPN6, ZNF77, UCHL5, GMFB, PEG3, RNASE6, TRIM59, TESC, NFATC4, XKR4, ANO1, RBM23, CSPG4, STAT4, TACC1, DUSP14, GRID1, SULT1C4, TLN2, KLHL24, TRERF1, CTU2, B3GALT5, TIPE1, CEP63, SYTL2, FCGRT, FOXO1, MED30, ANKHD1, SLC39A4, PSIP1, HSPA8, C5orf47, RHOH, TMEM60, TIAM1, CACYBP, RAB3A, HAPLN2, POU2F1, PDIA2, ACAN, AKNA, MCF2L, CARD9, USP3, EIF5, KCNH3, CSRNP3, ASGR1, CASP4, HTR3E, KIF5A, SCAI, KCNJ13, TYW3, DOCK5, ZSCAN30, LMO4, PSMF1, HPN, MLST8, LMBRD1, GLRX3, NID1, CD300LF, CDH19, GCC2, ZFYVE21, CADM1, PCDHB12, CSNK1G2, PCYOX1L, FGFR3, TMEM106C, GPR35, ARHGEF2, IQCE, MAP1S, GMNN, MBOAT2, SEMA4B, NELL1, PPIA, LRRC8D, SYNJ2, IFT52, NFIB, NRSN1, MCAM, PIGZ, TFAP2C, PCSK5, ERLIN1, MAPRE3, SLC4A3, SNUPN, SLC24A4, UFSP2, DDOST, EHMT2, NEK6, ZNF846, TPRG1L, PHLDB1, CD180, LCAT, LPGAT1, SOX13, WDR49, RFFL, GTF2H3, IRF3, RNF175, APOL3, TLE3, CD82, PDS5B, PIK3C2B, TAF6, RASGEF1A, TCHP, ARMC9, S100A16, ZNF692, SMPD2, TNFRSF10B, SERINC3, PCP4L1, FBN3, TMEM109, EEA1, BCL7A, ADAM11, EMX1, HFE, JOSD1, SPATA4, PLCD3, CHEK2, CCDC92, LRPAP1, GDPD2, DNAL1, NXPH3, AGBL1, SNX1, RBM12, C11orf68, ZNF557, PLEKHM1, PEBP4, CTXN2, MFSD6, RIPK3, MFAP3L, NDE1, ABCC9, SLC18A1, SOX30, WDR82, PALM, OTOA, SLC8A3, KCNK1, BICD2, NISCH, TAF2, TFG, GBGT1, QTMAN, ARPC3, TRPV4, TBC1D4, XPR1, FBXL22, ETF1, BOC, POU5F1, NEIL2, B3GALT6, SPEF2, SYNCRIP, HIPK2, LRRC1, CEACAM19, CACNA1H, SACK1H, ACTN2, NINJ2, UBE2E1, A1BG, RAB5B, NCALD, PMS1, CMBL, IGFBP3, AKAP5, ABCA2, IGSF8, FUS, SCRN2, E2F3, SREBF1, SEZ6L2, DACT3, FGFR1, GRAMD1C, LZTFL1, USH1C, CHGA, SCN3B, VWA1, SLC39A13, PPP2R5C, SPATA3, NIP7, EFNA1, IER5L, TMEM150C, KLKB1, GPR22, TMOD3, SMYD2, RNF19B, PAPOLB, MATCAP2, SPTB, CARD11, PEMT, ATP10A, KDM4C, RAP1GAP, NRG4, SECTM1, FAM3C, MAP2, FJX1, XKR8, TRPV3, IRAK4, CHKB, LRRC20, PPIC, CTNND2, WASF1, PTK7, MPPED2, AP2S1, KCNH4, PHLPP1, DDX41, ANKFY1, DNAJC12, INTS1, RAD9B, SNRPD1, ARHGAP33, RNF148, SUGP1, RASL10A, CDC34, SYNC, PLOD2, TOM1, KCNK4, NTN4, ATP9A, PPIP5K1, HDAC9, COL1A1, WFDC3, ZNF283, LAMC1, KIAA1671, NEDD9, HMG20B, CPN1, HMGCLL1, INCENP, POLR3F, NARF, RORB, CHST11, HSD3B7, SLC5A12, LMO7, CYTH1, APPBP2, TP53RK, STK11IP, PDE8A, PSMB2, RNF24, SLC14A2, CDCA7L, PSMB7, XPO6, SEZ6L, PPP4R2, PACSIN2, SFTPC, SEC16A, MAPK1, CSNK2A2, STAC2, EFCAB10, TAF1B, STAMBP, TULP4, KIAA0513, WFDC1, CCL27, PGM2L1, HDDC2, GALM, ZNF700, CBX6, GMCL1, PLXDC1, NCOA5, CAPN1, KCNC3, CCBE1, GOLGA8B, ZNF541, ATG13, COL11A1, NFIC, NECAB3, ANO4, SLC48A1, MPG, JMJD4, FZD2, NFASC, SIK3, TNFAIP2, MAP3K10, TMEM106B, SLC39A11, LRRTM2, KBTBD3, SOX5, CNPY3, DDX60, THAP5, FKBP1B, CBFA2T3, TSPAN4, STRAP, FOXG1, DTNA, NCKAP1L, ZFYVE16, GNB4, BCAS1, PMF1, RAB1A, CA8, ST3GAL4, ZNF706, YWHAQ, TBL1XR1, COL5A2, PIP4K2B, GFAP, AGBL5, SOHLH2, RAVER2, NSD1, NCAN, PLEKHO2, SLC12A2, IGFN1, CAMK2B, NME5, SOX4, MID1, CCNB2, AMPD3, ASB2, HELLS, ST3GAL3, HIF1A, PHF21B, ST8SIA5, FAHD2B, RGS6, RGS19, PGD, GNLY, SNTB2, HNRNPM, KAT2B, PSTPIP2, PRR16, WDR6, ACTL6A, KIF3A, EPM2AIP1, AHSA1, SP2, ETV1, CCDC136, TFCP2, MBD1, CLDN11, MSL2, NEDD4L, MIER3, ZNF609, C1orf174, NECAB2, ZNF473, SLC15A3, JDP2, TRPV2, SYT9, SECISBP2, ARF6, RGS9, MYL6, FBXL8, CLN5, LILRB2, SF3A3, MASTL, ANKRD13B, TAGLN, SAMD13, SIPA1, IFT172, RGS16, CYP46A1, HBQ1, DYNLRB2, STX1B, FOXM1, TULP2, LRRTM1, ARHGAP42, CD58, ASNS, CPXM1, TMTC3, DPP4, KCNJ10, RFTN1, GALNT10, IGFL4, SLC22A15, CRHBP, AGT, HOMER3, EXT1, ANGPTL6, PTPN9, NDFIP2, DCP1A, ESYT3, DDIT3, HNRNPH1, DCDC2, PTDSS2, CABYR, MTRR, SH2B2, CBLN4, MAP2K2, REEP1, DDX6, FMNL1, CNTNAP5, ZBTB37, PEX5L, MBP, TTC27, SPATC1, PTGES3, ROCK2, IMP4, PRRT2, IFT46, MAP4K1, SLC38A12, PMS2, RILPL2, SCN8A, NR3C2, SMO, CORO1A, MEF2B, DST, ARHGAP31, RARB, CHRD, SAP18, ADORA3, SPOP, RGS20, SYTL3, ARHGAP23, CTSS, TRIM3, DCP1B, PLCB2, COL9A3, PNO1, MORC2, PDCD5, PTOV1, BTBD2, PRPF40B, ACTN4, UCK2, RFWD3, DRAM2, CAPRIN2, GLMN, NADSYN1, NCOA6, RGS3, TSN, FAT2, CIMIP5, ZNF772, PHC3, GLDN, ASPHD2, DDX19B, CAMLG, PPP1R16B, ZNF276, LSM7, FES, STK32B, UPP2, CPEB3, STK33, WNT5A, DLG1, KCND3, USP35, CPO, CAPN3, SNX13, TRABD, AGAP3, KHSRP, ZCCHC24, KCNH6, COPE, ZRSR2, TRIO, WNT7B, LRTOMT, SEC14L1, PKD2L2, CPNE6, POLM, GCH1, CUX2, SSTR3, FLNA, SMAD3, HIPK4, SLC7A10, RGS8, VPS4B, STOML1, DIP2C, FBXO17, ANTXR1, NTNG2, VHL, KIAA1549, ORC6, FRMPD4, POMT1, AMIGO1, NBPF1, TLK1, HCRT, HCN3, RACGAP1, ITM2B, PHC1, CD69, DCTN3, MPP7, BTG4, NGFR, FZD4, HSPA1B, ZFHX4, HCST, PACRG, RALYL, TREH, MAK, ATAD2B, RAI2, TUBGCP2, ELMO2, CDH9, ADAP2, KCTD20, CRLF1, PRPF39, FRK, FAM76A, TYRO3, POLD1, PPP1R8, GNRH2, LHX2, FDFT1, ZDHHC12, SMARCD3, ADAM8, CFAP68, GIGYF2, LZTS1, FNBP1, KLF15, C12orf42, DNAJA1, TRIM56, FSTL5, SLC6A11, NUTF2, SAFB2, PAFAH1B2, RBM17, LGR5, CRHR2, PRKD3, CREG1, ITGA3, MOV10, NUCB2, HS6ST3, IRF2BP2, MON1A, BLTP3B, PARP12, KCNA3, DIAPH3, GPR37, MYL9, CHST9, PIGN, OPHN1, UBL7, SLC30A4, ADK, KCNN2, TIMP2, FUT8, RASSF2, POFUT1, LOXHD1, SMG6, TAF13, TRIM38, TLE1, CALY, GNB1, GABRB1, CCDC3, NRCAM, ZNF341, SLC8A1, FAM184B, PPP3CA, ALPK1, CASP7, GFOD2, TMEM67, RNF157, MAPK12, ALG11, CTNND1, ZNF655, MAFB, MAPK3, KCNB1, ATP1A1, SYNPO2, PSMB5, EYA1, CLEC2L, KRCC1, KLHDC4, SRRM1, RNF146, PBX4, RAPGEF4, CDK19, ARHGAP12, TMEM161A, RAPGEF1, GMFG, ZNF410, SLC17A5, LRRFIP2, CDH22, NUP43, RRBP1, CFB, SLC43A1, FBXO42, NCAM1, CHST8, PRC1, LTC4S, KIF25, FAR1, ZNF521, CRTC3, STARD4, SPDYE5, TPD52L2, FBRSL1, UBE2D4, HRAS, HTR2A, SMARCE1, ARHGEF6, IFIH1, MED12L, CPSF7, MPP3, ARHGAP32, DLG5, MAP1LC3A, PACSIN1, LILRB1, SCAMP1, DCTN2, GNG2, PLSCR2, TRAPPC10, CNR1, FILIP1L, FUBP1, SLC30A10, ZNF205, ENAH, PI4KB, LLGL1, PLEKHG5, OLR1, PTTG1IP, EFHC2, SOX6, UBAC2, MVP, NFKBID, CAMKV, BIN2, PIK3R5, DRD1, LAIR1, SHC1, MARK3, SLFN5, ZNF34, MYOF, ANG, TNFAIP3, FYCO1, TP53, PRMT8, CPEB1, TXNL4A, SIL1, HEXB, RNF216, CEP68, TUBA8, NRXN1, PPM1B, SLC8A2, AMOTL2, GPR34, BAZ1B, DHRS4L2, THRA, LAMA4, CIDEA, LRTM2, CACNB1, CDC42SE1, NAP1L2, KLF16, ZIM2, PCDHGC3, CADPS, KTN1, ABCA8, LTA4H, CCNYL1, CCDC68, URGCP, FBXO9, LMF1, B4GALT4, PAK1, TSC2, RTN2, DYSF, PRR3, CHMP7, TLR7, ROPN1L, CCT7, FICD, DDB1, USP21, IGSF3, TYW2, ZNF160, ADAM22, ST8SIA3, SYCE1, POLD2, PGPEP1, PLK2, ARMC7, PRRT3, UTRN, SH3BP5L, ACVR2A, MYOZ2, TTYH2, PLCB4, S1PR3, ARHGDIB, SMG5, SRGAP1, DNAL4, AUTS2, RBM19, LRIG1, RNASEL, VCF1, AP2A2, ERI3, YPEL2, TMEM125, SLC5A11, PTAR1, TASP1, SHOC2, NR6A1, ZNF143, INTS4, ATP10D, PTMS, ENTREP1, AK5, FNBP4, CEACAM21, NKD1, CTSA, MBOAT7, UHRF2, SUGT1, FGF2, GDF11, TMEM144, RAD23A, KCNT1, GDF15, LIPE, PIGF, CMTM3, AIDA, ROM1, RGL3, GRIA3, ANAPC5, TAPBPL, GNAI2, CUTC, MTMR4, PPT1, SRXN1, SYT7, APBA2, INTS5, FEZ1, CUX1, SOX17, STK36, HIP1R, GNA13, CD68, TGOLN2, DAAM1, SCYL1, GAA, SAMD4A, TWIST2, MUS81, DNAJB12, ANKRD54, CAMKK1, FBXL3, WEE2, BBS2, MYLK4, EML5, ARHGAP22, PGAM1, CYB5R2, NCAM2, NCKIPSD, SSU72, RASA3, SNX32, FIBIN, FLVCR2, MAP1LC3B, FBXW12, HCRTR1, FAM171A1, CYB5D1, PXK, CTSZ, KLHDC9, CCDC85B, C3orf70, TRPT1, DHRS3, TNKS, ORMDL2, EFEMP1, TMEM106A, HNRNPU, GALNT8, ARPC5L, MTF1, CBX3, NTSR2, RHOBTB2, ARHGEF33, PDCD4, CHIT1, COL8A2, PABPC1L2A, UBA52, KCTD16, ZNF148, ALG9, CHST7, FADS2, FUT9, JPH1, CDK5R1, ERRFI1, PLA2G4A, PDE4C, AJAP1, C3orf38, APBB1IP, CYP7B1, PEX6, ARHGEF25, NPAT, PPM1F, DIRAS1, CHD7, OLFML2A, ABI3, SHANK2, PSD, PARP16, HRH1, FARP2, PCDH19, ZNF416, KIF22, PRSS48, NINJ1, SNAPC5, HEATR4, SYNJ1, FEM1C, SH3BGR, CGNL1, PRKCZ, USP54, CDK3, CATSPER2, SNX16, FBXL13, ATG4C, ARHGAP20, ZNF804B, CLK3, HEYL, PPFIA2, WASF3, XAF1, SDCCAG8, GABBR1, GAD2, MMP28, RNF4, SLC44A2, THRB, SMAD1, DIRAS3, GNL2, PLA2G4C, CELF3, LNX1, SLC1A6, SPTBN4, NACC1, CDADC1, ENSA, LRRC49, ANKRD36, DBH, ZNF619, F11, NPC2, FGF9, FAM161A, MSH4, MICALL2, HECW1, IFI27L1, PPM1H, TMEM229A, IZUMO4, GSTO1, TMBIM4, FERRY3, KCNS1, SLC6A1, SEMA3B, TRIL, TACC3, PNMA6A, GAL3ST2, OXTR, ANKMY2, PANK4, DHCR24, KDM5C, CDKN2D, NACAD, LRRC41, KDM5A, SERPINI2, IP6K3, ORC3, LRRC17, ANKS3, UNC5A, LGALS4, ANP32E, LRP5, UBE2Q2, DET1, HDDC3, RAD50, NLRC3, YBX2, PRCP, GSTA4, PCDHB5, CARD14, CTBP2, CBR1, PRICKLE2, ZFP90, RWDD2B, METTL6, PHYHD1, RPE65, GLP2R, KCNK3, PRMT5, KPNA3, TRMT112, ZDHHC9, CLSTN1, F3, NTNG1, VPS26B, JARID2, NPL, NEK10, FADS3, ADAMTS14, ENC1, PLEKHH3, SAMD10, SNX33, CHMP4A, SOX18, ADAMTS6, GPR12, SERPINI1, GNG7, SPINT1, CSF3R, LRP10, PRKRA, PPP4R4, ZC3H13, CLU, HMGN2, GIPC2, NRXN3, ALDOC, VCAN, ARHGEF26, EPB41L3, RASAL3, CDC14A, THAP7, CD8A, LIX1L, BCL11B, RAB40C, PIWIL1, IGSF9B, GCNT4, ZNF281, ZNF215, ACTN1, SEMA3A, ERBB4, LMBRD2, SCIN, PPA1, CERKL, TEAD3, RIC8A, GPKOW, NUP98, UPF1, CLEC12A, DPYSL2, PNKP, TMEM8B, SLC29A2, LMTK2, OSBP2, NCOR2, OLFM1, IRS1, PCDHB9, NDST2, HSPB3, SNAP47, PLD3, PPP1R2, CRYBB2, INPP4B, SSPN, NAV1, STARD9, ABHD14A, COMMD7, LPIN1, RSPRY1, RNF41, NACA, KCNK9, NOTCH2, SLC17A9, IRF9, IGFBP5, POP5, SV2A, SYNGR1, TPP2, CSTF3, INSM1, RASA2, IRGM, ENPP6, GAP43, FAM114A1, ERN1, LIMCH1, CHIC2, NAGLU, HKDC1, SLC15A2, GUCY1A2, KY, ITPR2, LPCAT1, CPSF4L, TSHZ1, ZNF536, PDLIM2, TNFRSF18, UBTD1, ANXA11, AP1M1, HIVEP1, IL13RA1, PIERCE1, IPO5, BTD, RIBC2, RBP5, UBE2V1, SH3GL2, HNF4A, GEMIN6, TSPAN8, FEM1B, ITSN2, SPPL3, TICAM2, PARP9, THSD1, FANCL, MGRN1, MBTPS1, LRFN1, VANGL2, DALRD3, PDE3A, AGER, C17orf75, NEDD1, PSORS1C1, CDK5RAP2, MCTP1, ZDHHC11, ANK3, GLI2, APLP1, THAP8, KCNJ4, CLEC4A, CTNNA3, ZFP36, N4BP2, SH3YL1, TACC2, PKN2, GNA14, ZNF708, PDIA5, LMAN2, COMMD3, CAPN10, KCTD18, ANKS1B, PAPLN, C5orf34, CD99L2, SGPP2, MGA, SLC4A5, DNMT1, CFAP96, DKK2, FRA10AC1, KCNJ12, ARFRP1, MYO9B, TMUB1, CDC42EP3, IL19, ZNF235, SYNPO2L, CCDC34, INPPL1, ENTREP2, SALL1, GNS, ZNF654, PAK2, SLC9A1, DEPDC7, CPNE4, ALG3, CD300A, TXNIP, ZNF665, NF1, MESP1, ST6GAL2, ZNF529, THBS2, LINGO1, CLIC1, C5, ARPC4, TRIM21, DENND3, RNF32, TMEM170A, ULK4, RPN1, ILF3, PALM3, NDOR1, ASTN1, HTATSF1, ARRDC1, NOL4, ISY1, PTGR2, RHOF, CCDC43, RUMY2, RFX5, PHLDB2, PGCKA1, HCFC1, MFSD11, FBXL20, PRICKLE1, FPR1, CHRNA4, CENPN, EHD2, XYLB, HAUS2, SLC17A6, POMP, ELAVL3, WDR27, EFCAB5, TRUB1, FAM110C, COPS2, SCHIP1, STXBP2, CALR, TMC7, CNIH4, SLC6A9, TSLIG1, CACNA2D1, KIF1B, CBFB, TEAD1, FKRP, KLHL17, CRELD1, PPP1CC, KCNA5, RLIG1, CLIP3, ZBTB43, ALKBH5, TRDMT1, CAB39, DHX32, OCM, APOC1, SGK1, CCL28, B4GALT1, CBLL1, UBE2V2, BST2, PPP1R3A, EHD1, DCAF15, TNFSF13, PANX2, ST7, SHC2, NMT2, MICALL1, BTBD6, ERGIC1, C1D, PAX7, SPDYE1, UXS1, STARD8, ASAP2, GRINA, STMN4, RHOBTB3, FAM90A1, MAN1A1, SPATA7, TMEM218, BATF3, NFAM1, CHSY3, BAG3, SGK2, VAPB, NTRK1, PPP2R5D, AIF1L, UBE3A, SLC4A10, FAM193B, FAM53C, DGKZ, HDAC10, FBN2, RELT, KCNAB3, DNAJB13, NT5C2, ANKRD26, FAM78B, ENTPD5, CUBN, ALOX5, MAF1, DSCC1, NCDN, RANBP9, RELL1, RAPGEFL1, CANX, AP3M1, CCDC134, NFXL1, TSC22D4, LHPP, BCL2L15, ZIC4, NKAIN3, ATF5, TULP3, CAMK4, EED, SLC39A10, TMEM179, BCAP29, LGMN, ACER3, SNX10, MARVELD1, PTPRA
